Paper: PMC10997802
Gene lists read by software from the paper's tables and supplementary files (Rummagene). Names were converted to human gene symbols, whatever the organism studied; row order is not kept.

Column: main.nxml-Table_2-Common_DEGs_in_HP_vs_Ctrl
Genes (18): EPB41L5, MYRF, DIO2, KLF6, SLC39A8, FLNC, COL15A1, CA4, COL3A1, RAB11FIP1, SACK1D, PAPSS2, FAM167A, DES, FNDC1, SLC19A3, LMOD1, RGCC

Column: main.nxml-Table_2-Common_DEGs_in_IPF_vs_CTRL
Genes (19): PIGA, SLC19A3, VSIG1, KLF4, HHIP, FNDC1, IL33R, PWWP3A, GADD45B, COL1A2, COL3A1, GPM6A, NAMPT, MME, DDX17, THY1, AGTR2, DIO2, FLNC

Column: mmc1.pdf-0-FAM83D
Genes (15): WSCD2, ADAM23, CDH2, LMOD1, MMP2, BOC, PTGFRN, COL7A1, POSTN, PLXNA4, RAMP1, DES, ASB2, KCNMA1, ZNF385D

Column: mmc1.pdf-0-FLNA
Genes (16): SNX22, MYRF, CHRDL2, THSD7B, ACVRL1, HRC, DLC1, FAM167A, RGCC, CA4, CLEC11A, RBP2, RAB11FIP1, PAPSS2, PKM, SSUH2

Column: mmc1.pdf-4-HP_vs_IPF
Genes (9): EPB41L5, DIO2, SLC39A8, KLF6, COL15A1, FNDC1, SLC19A3, FLNC, COL3A1

Column: mmc1.pdf-5-VSIG1
Genes (16): PWWP3A, S100A8, ID1, LIMCH1, CDH3, ADRB2, LTBP1, COL1A2, WNK1, TNC, HPCAL1, DDX17, THY1, COL5A1, ABCC3, CTSE

Column: mmc1.pdf-5-CAVIN2
Genes (15): ACSL1, CSF3R, NAMPT, SLC25A37, IL33R, STX11, GK, CCNL1, IRS2, CLEC4E, KLF4, PIGA, JUN, LRRN4, ANKRD1
